Paper: PMC3348545 (part 6 of 8)
Source: Rummagene, which extracts columns of genes from supplementary tables. Genes are given as human symbols even where the study used another organism, and not in the table's order.

Column: NIHMS263168-supplement-3.pdf-287-HTR2A
Caption: genes in WM262 cells, whereas there is minimal binding in WM451Lu cells (Fig. 3c, **Supplementary Tables 1**)
Genes (40): ALG11, ARL11, ATP7B, CAB39L, CCDC70, CDADC1, CKAP2, CNMD, CYSLTR2, DHRS12, DLEU7, EBPL, FAM124A, FNDC3A, INTS6, ITM2B, KCNRG, KPNA3, LPAR6, MED4, MLNR, NEK3, NEK5, NUDT15, OLFM4, PCDH8, PHF11, RB1, RCBTB1, RCBTB2, RNASEH2B, SETDB2, SPRYD7, SUCLA2, SUGT1, THSD1, TRIM13, UTP14C, VPS36, WDFY2

Column: NIHMS263168-supplement-3.pdf-288-PCDH17
Caption: genes in WM262 cells, whereas there is minimal binding in WM451Lu cells (Fig. 3c, **Supplementary Tables 1**)
Genes (49): ABCC4, BORA, CLDN10, CLN5, COMMD6, DACH1, DCT, DIAPH3, DIS3, DNAJC3, DZIP1, EDNRB, FARP1, FBXL3, GPC5, GPC6, GPR180, HS6ST3, IPO5, KCTD12, KLF12, KLF5, KLHL1, LMO7, MBNL2, MYCBP2, NDFIP2, OBI1, OXGR1, PCDH20, PCDH9, PIBF1, POU4F1, RAP2A, RBM26, RNF113B, SCEL, SLAIN1, SLITRK1, SLITRK5, SLITRK6, SOX21, SPRY2, STK24, TBC1D4, TDRD3, TGDS, UCHL3, UGGT2

Column: NIHMS263168-supplement-3.pdf-289-STK24
Caption: genes in WM262 cells, whereas there is minimal binding in WM451Lu cells (Fig. 3c, **Supplementary Tables 1**)
Genes (46): ABHD13, ANKRD10, ARGLU1, ARHGEF7, ATP11A, BIVM, CARS2, CLYBL, COL4A1, COL4A2, DAOA, DOCK9, EFNB2, ERCC5, F10, F7, FGF14, GPR18, GPR183, ING1, IRS2, ITGBL1, LIG4, MCF2L, MYO16, NALCN, NALF1, PCCA, PCID2, POGLUT2, PROZ, RAB20, SLC10A2, SLC15A1, SOX1, SPACA7, TEX29, TEX30, TM9SF2, TMTC4, TNFSF13B, TPP2, TUBGCP3, UBAC2, ZIC2, ZIC5

Column: NIHMS263168-supplement-3.pdf-290-CUL4A
Caption: genes in WM262 cells, whereas there is minimal binding in WM451Lu cells (Fig. 3c, **Supplementary Tables 1**)
Genes (47): ADIPOR2, ADPRHL1, ATP4B, B4GALNT3, CACNA1C, CACNA2D4, CCDC77, CCND2, CDC16, CHAMP1, CRACR2A, CUL4A, DCP1B, DCUN1D2, ERC1, FBXL14, FERRY3, FGF23, FGF6, FKBP4, FOXM1, GAS6, GRK1, GRTP1, IQSEC3, ITFG2, LAMP1, LRTM2, NINJ2, NRIP2, PARP11, PRMT8, RAD52, RASA3, RHNO1, SLC6A12, SLC6A13, SLC9D1, TEAD4, TFDP1, TIGAR, TMEM255B, TSPAN9, TULP3, UPF3A, WNK1, WNT5B

Column: NIHMS263168-supplement-3.pdf-291-RAD51AP1
Caption: genes in WM262 cells, whereas there is minimal binding in WM451Lu cells (Fig. 3c, **Supplementary Tables 1**)
Genes (46): ACRBP, AKAP3, ANO2, ATN1, C12orf57, CD27, CD4, CD9, CDCA3, CHD4, COPS7A, DYRK4, ENO2, GALNT8, GAPDH, GNB3, GPR162, IFFO1, ING4, KCNA1, KCNA5, KCNA6, LAG3, LPAR5, LRRC23, LTBR, MLF2, MRPL51, NCAPD2, NDUFA9, NTF3, P3H3, PHB2, PIANP, PLEKHG6, PTMS, PTPN6, SCNN1A, SPSB2, TAPBPL, TNFRSF1A, TPI1, USP5, VAMP1, VWF, ZNF384

Column: NIHMS263168-supplement-3.pdf-292-EMG1
Caption: genes in WM262 cells, whereas there is minimal binding in WM451Lu cells (Fig. 3c, **Supplementary Tables 1**)
Genes (49): A2M, A2ML1, ACSM4, AICDA, APOBEC1, C1R, C1RL, C1S, C3AR1, CD163, CD163L1, CD69, CLEC12A, CLEC12B, CLEC1A, CLEC1B, CLEC2B, CLEC2D, CLEC4A, CLEC4C, CLEC4D, CLEC4E, CLEC6A, CLEC7A, CLEC9A, CLSTN3, DPPA3, FAM90A1, FOXJ2, GABARAPL1, GDF3, KLRB1, KLRF1, KLRG1, LPCAT3, M6PR, MFAP5, NANOG, NECAP1, OLR1, PEX5, PHC1, PZP, RBP5, RIMKLB, SLC2A14, SLC2A3, TMEM52B, ZNF705A

Column: NIHMS263168-supplement-3.pdf-293-KLRD1
Caption: genes in WM262 cells, whereas there is minimal binding in WM451Lu cells (Fig. 3c, **Supplementary Tables 1**)
Genes (47): APOLD1, BCL2L14, BORCS5, CDKN1B, CREBL2, DDX47, DUSP16, EMP1, ETV6, FAM234B, GPR19, GPRC5A, GPRC5D, GSG1, HEBP1, KLRC1, KLRC2, KLRC3, KLRC4, KLRD1, KLRK1, LRP6, MAGOHB, MANSC1, PRB1, PRB2, PRB3, PRB4, PRH1, PRH2, PRR4, STYK1, TAS2R10, TAS2R13, TAS2R14, TAS2R19, TAS2R20, TAS2R30, TAS2R31, TAS2R42, TAS2R43, TAS2R46, TAS2R50, TAS2R7, TAS2R8, TAS2R9, YBX3

Column: NIHMS263168-supplement-3.pdf-294-C12orf36
Caption: genes in WM262 cells, whereas there is minimal binding in WM451Lu cells (Fig. 3c, **Supplementary Tables 1**)
Genes (45): ABCC9, AEBP2, ARHGDIB, ART4, ATF7IP, C12orf60, C2CD5, CAPZA3, CMAS, DERA, EPS8, ERP27, ETNK1, GOLT1B, GRIN2B, GUCY2C, GYS2, H2AJ, H4C16, IAPP, KCNJ8, LDHB, LMO3, MGP, MGST1, PDE3A, PDE6H, PIK3C2G, PLCZ1, PLEKHA5, PTPRO, PYROXD1, RECQL, RERG, RERGL, SLCO1A2, SLCO1B1, SLCO1B3, SLCO1B3-SLCO1B7, SLCO1C1, SOX5, SPX, ST8SIA1, STRAP, WBP11

Column: NIHMS263168-supplement-3.pdf-295-SOX5
Caption: genes in WM262 cells, whereas there is minimal binding in WM451Lu cells (Fig. 3c, **Supplementary Tables 1**)
Genes (42): ALG10, ALG10B, AMN1, BCAT1, BHLHE41, BICD1, BMAL2, CAPRIN2, CCDC91, CPNE8, DDX11, DNAI7, DNM1L, ERGIC2, ETFRF1, FAR2, FGD4, FGFR1OP2, INTS13, IPO8, IRAG2, ITPR2, KLHL42, KRAS, LMNTD1, MED21, MRPS35, OVCH1, PKP2, PPFIBP1, PTHLH, RASSF8, REP15, RESF1, SINHCAF, SSPN, STK38L, SYT10, TM7SF3, TMTC1, TSPAN11, YARS2

Column: NIHMS263168-supplement-3.pdf-296-KIF21A
Caption: genes in WM262 cells, whereas there is minimal binding in WM451Lu cells (Fig. 3c, **Supplementary Tables 1**)
Genes (45): ABCD2, ADAMTS20, ADCY6, AMIGO2, ANO6, ANP32D, ARID2, ASB8, CCNT1, CNTN1, COL2A1, DBX2, GXYLT1, H1-7, HDAC7, IRAK4, KANSL2, LALBA, LRRK2, LYLDT1, NELL2, OR10AD1, OR8S1, PCED1B, PDZRN4, PFKM, PPHLN1, PRICKLE1, PUS7L, RAPGEF3, REDIC1, RPAP3, SCAF11, SENP1, SLC2A13, SLC38A1, SLC38A2, SLC38A4, TMEM106C, TMEM117, TWF1, VDR, YAF2, ZCRB1, ZNF641

Column: NIHMS263168-supplement-3.pdf-297-ADCY6
Caption: genes in WM262 cells, whereas there is minimal binding in WM451Lu cells (Fig. 3c, **Supplementary Tables 1**)
Genes (47): AQP2, AQP5, AQP6, ARF3, ASIC1, ATF1, BCDIN3D, C1QL4, CACNB3, CERS5, COX14, DDN, DDX23, DHH, DIP2B, DRC2, FAIM2, FAM186B, FKBP11, FMNL3, GPD1, HIGD1C, KCNH3, LARP4, LETMD1, LIMA1, LMBR1L, MCRS1, NCKAP5L, PRKAG1, PRPF40B, PRPH, RACGAP1, RHEBL1, RND1, SLC11A2, SMARCD1, SPATS2, TMBIM6, TMPRSS12, TMT1A, TROAP, TUBA1A, TUBA1B, TUBA1C, WNT1, WNT10B

Column: NIHMS263168-supplement-3.pdf-298-LETMD1
Caption: genes in WM262 cells, whereas there is minimal binding in WM451Lu cells (Fig. 3c, **Supplementary Tables 1**)
Genes (51): ACVR1B, ACVRL1, ANKRD33, ATG101, BIN2, CELA1, CSAD, CSRNP2, DAZAP2, EIF4B, FIGNL2, GALNT6, IGFBP6, ITGB7, KRT1, KRT18, KRT2, KRT3, KRT4, KRT5, KRT6A, KRT6B, KRT6C, KRT7, KRT71, KRT72, KRT73, KRT74, KRT75, KRT76, KRT77, KRT78, KRT79, KRT8, KRT80, KRT81, KRT82, KRT83, KRT84, KRT85, KRT86, NR4A1, POU6F1, SCN8A, SLC4A8, SOAT2, SPRYD3, TAMALIN, TFCP2, TNS2, ZNF740

Column: NIHMS263168-supplement-3.pdf-299-RARG
Caption: genes in WM262 cells, whereas there is minimal binding in WM451Lu cells (Fig. 3c, **Supplementary Tables 1**)
Genes (54): AAAS, AMHR2, ATF7, ATP5MC2, CALCOCO1, CBX5, COPZ1, DCD, ESPL1, GPR84, GTSF1, HNRNPA1, HOXC10, HOXC11, HOXC12, HOXC13, HOXC4, HOXC5, HOXC6, HOXC8, HOXC9, ITGA5, LACRT, MAP3K12, MUCL1, MYG1, NCKAP1L, NEUROD4, NFE2, NPFF, OR10A7, OR6C1, OR6C2, OR6C3, OR6C6, OR6C65, OR6C70, OR6C74, OR6C75, OR6C76, OR9K2, PCBP2, PDE1B, PFDN5, PPP1R1A, PRR13, RARG, SLC61A1, SMUG1, SP1, SP7, TARBP2, TESPA1, ZNF385A

Column: NIHMS263168-supplement-3.pdf-300-OR6C68
Caption: genes in WM262 cells, whereas there is minimal binding in WM451Lu cells (Fig. 3c, **Supplementary Tables 1**)
Genes (48): ANKRD52, APOF, ATP5F1B, BAZ2A, BLOC1S1, CD63, CDK2, CNPY2, COQ10A, CS, DGKA, DNAJC14, ERBB3, ESYT1, GDF11, GLS2, IKZF4, IL23A, ITGA7, MIP, MMP19, MYL6, MYL6B, NABP2, NACA, OR10P1, OR6C4, ORMDL2, PA2G4, PAN2, PMEL, PTGES3, PYM1, RAB5B, RBMS2, RDH5, RNF41, RPL41, RPS26, SARNP, SLC39A5, SMARCC2, SPRYD4, STAT2, SUOX, TIMELESS, TMT1B, ZC3H10

Column: NIHMS263168-supplement-3.pdf-301-NACA
Caption: genes in WM262 cells, whereas there is minimal binding in WM451Lu cells (Fig. 3c, **Supplementary Tables 1**)
Genes (50): ACKR5, AGAP2, ARHGAP9, ARHGEF25, ATP23, AVIL, AVPR1A, B4GALNT1, CDK4, COXFA4L2, CTDSP2, CYP27B1, DCTN2, DDIT3, DPY19L2, DTX3, EEF1AKMT3, GLI1, HSD17B6, INHBC, INHBE, KIF5A, LRIG3, LRP1, MARCHF9, MBD6, METTL1, MON2, MYO1A, NAB2, NACA, NEMP1, NXPH4, OS9, PIP4K2C, PPM1H, PRIM1, R3HDM2, RDH16, SDR9C7, SHMT2, SLC16A7, STAC3, STAT6, TAC3, TAFA2, TSFM, TSPAN31, USP15, ZBTB39

Column: NIHMS263168-supplement-3.pdf-302-TMEM5
Caption: genes in WM262 cells, whereas there is minimal binding in WM451Lu cells (Fig. 3c, **Supplementary Tables 1**)
Genes (43): BEST3, C12orf56, CAND1, CCT2, CNOT2, CPM, CPSF6, DYRK2, FAABTP, FRS2, GNS, GRIP1, HELB, HMGA2, IFNG, IL22, IL26, IRAK3, KCNMB4, LEMD3, LGR5, LLPH, LRRC10, LYZ, MDM2, MSRB3, NUP107, PTPRB, PTPRR, RAB3IP, RAP1B, RASSF3, SAXO6, SLC35E3, SRGAP1, TBK1, THAP2, TMBIM4, TSPAN8, WIF1, XPOT, YEATS4, ZFC3H1

Column: NIHMS263168-supplement-3.pdf-303-RAB21
Caption: genes in WM262 cells, whereas there is minimal binding in WM451Lu cells (Fig. 3c, **Supplementary Tables 1**)
Genes (50): ACSS3, ALX1, ATP2B1, BBS10, BTG1, CAPS2, CCDC59, CCER1, CEP290, CSRP2, DCN, DUSP6, E2F7, EPYC, GALNT4, GLIPR1, GLIPR1L1, GLIPR1L2, KCNC2, KERA, KITLG, KRR1, LIN7A, LRRIQ1, LUM, METTL25, MGAT4C, MYF5, MYF6, NAP1L1, NAV3, NTS, OSBPL8, PAWR, PHLDA1, POC1B, PPFIA2, PPP1R12A, RASSF9, RLIG1, SLC6A15, SYT1, TBC1D15, TMTC2, TMTC3, TPH2, TRHDE, TSPAN19, ZC3H11D, ZDHHC17

Column: NIHMS263168-supplement-3.pdf-304-CLLU1
Caption: genes in WM262 cells, whereas there is minimal binding in WM451Lu cells (Fig. 3c, **Supplementary Tables 1**)
Genes (42): ACTR6, AMDHD1, ANKS1B, ANO4, APAF1, BLTP3B, CCDC38, CDK17, CEP83, CFAP54, CRADD, DEPDC4, EEA1, ELK3, FGD6, GARIN6, GAS2L3, HAL, IKBIP, LTA4H, METAP2, MRPL42, NDUFA12, NEDD1, NR1H4, NR2C1, NTN4, NUDT4, PLEKHG7, PLXNC1, SCYL2, SLC17A8, SLC25A3, SLC5A8, SNRPF, SOCS2, TMCC3, TMPO, UBE2N, USP44, UTP20, VEZT

Column: NIHMS263168-supplement-3.pdf-305-ARL1
Caption: genes in WM262 cells, whereas there is minimal binding in WM451Lu cells (Fig. 3c, **Supplementary Tables 1**)
Genes (47): ABTB3, ALDH1L2, APPL2, ASCL1, ASCL4, C12orf42, CHPT1, CHST11, CKAP4, CMKLR1, CRY1, DRAM1, EID3, FICD, GLT8D2, GNPTAB, HCFC2, HSP90B1, IGF1, ISCU, MTERF2, MYBPC1, NFYB, NOPCHAP1, NT5DC3, NUAK1, NUP37, PAH, PARPBP, PMCH, POLR3B, PRDM4, PWP1, RFX4, RIC8B, SART3, SLC41A2, SPIC, STAB2, SYCP3, TCP11L2, TDG, TMEM263, TXNRD1, WASHC3, WASHC4, WSCD2

Column: NIHMS263168-supplement-3.pdf-306-TMEM119
Caption: genes in WM262 cells, whereas there is minimal binding in WM451Lu cells (Fig. 3c, **Supplementary Tables 1**)
Genes (48): ACACB, ACAD10, ALDH2, ALKBH2, ANAPC7, ANKRD13A, ARPC3, ATP2A2, ATXN2, BRAP, CCDC63, CORO1C, CUX2, DAO, ERP29, FAM216A, FAM222A, FOXN4, GIT2, GLTP, GPN3, HECTD4, HVCN1, IFT81, KCTD10, MAPKAPK5, MMAB, MVK, MYL2, MYO1H, NAA25, PHETA1, PPP1CC, PPTC7, RAD9B, SELPLG, SH2B3, SSH1, SVOP, TCHP, TCTN1, TMEM116, TRAFD1, TRPV4, UBE3B, UNG, USP30, VPS29

Column: NIHMS263168-supplement-3.pdf-307-RPL6
Caption: genes in WM262 cells, whereas there is minimal binding in WM451Lu cells (Fig. 3c, **Supplementary Tables 1**)
Genes (44): BICDL1, CCDC60, CIT, DDX54, DRC10, DTX1, FBXO21, FBXW8, GCN1, HRK, HSPB8, KSR2, LHX5, MED13L, NOS1, OAS1, OAS2, OAS3, PEBP1, PRKAB1, PTPN11, PXN, RAB35, RASAL1, RBM19, RFC5, RITA1, RNFT2, RPH3A, RPL6, RPLP0, SDS, SDSL, SIRT4, SLC8B1, SPRING1, SRRM4, SUDS3, TAOK3, TBX3, TBX5, TESC, TPCN1, WSB2

Column: NIHMS263168-supplement-3.pdf-308-PLA2G1B
Caption: genes in WM262 cells, whereas there is minimal binding in WM451Lu cells (Fig. 3c, **Supplementary Tables 1**)
Genes (43): ACADS, ANAPC5, B3GNT4, BCL7A, C12orf43, CABP1, CAMKK2, CFAP251, CLIP1, COQ5, COX6A1, DIABLO, DYNLL1, GATC, HCAR2, HCAR3, HNF1A, HPD, IL31, KDM2B, KNTC1, LRRC43, MLEC, MLXIP, MORN3, MSI1, OASL, ORAI1, P2RX4, P2RX7, POP5, PSMD9, RHOF, RNF10, RNF34, RSRC2, SPPL3, SRSF9, TMEM120B, TRIAP1, UNC119B, VPS33A, ZCCHC8

Column: NIHMS263168-supplement-3.pdf-309-GPR81
Caption: genes in WM262 cells, whereas there is minimal binding in WM451Lu cells (Fig. 3c, **Supplementary Tables 1**)
Genes (50): AACS, ABCB9, ADGRD1, ARL6IP4, ATP6V0A2, BRI3BP, CCDC62, CCDC92, CDK2AP1, DDX51, DDX55, DENR, DHX37, DNAH10, EIF2B1, EP400, FZD10, GALNT9, GLT1D1, GTF2H3, HIP1R, KMT5A, MMP17, MPHOSPH9, MTRFR, NCOR2, NOC4L, OGFOD2, PITPNM2, PIWIL1, PUS1, RAN, RFLNA, RILPL1, RILPL2, RIMBP2, SBNO1, SCARB1, SFSWAP, SLC15A4, SNRNP35, STX2, TCTN2, TMED2, TMEM132B, TMEM132D, UBC, ULK1, VPS37B, ZNF664

Column: NIHMS263168-supplement-3.pdf-310-GALNT9
Caption: genes in WM262 cells, whereas there is minimal binding in WM451Lu cells (Fig. 3c, **Supplementary Tables 1**)
Genes (37): ANKLE2, APBA2, ATP10A, CHFR, CYFIP1, GABRA5, GABRB3, GABRG3, GOLGA3, GOLGA8G, HERC2, MAGEL2, MKRN3, NDN, NIPA1, NIPA2, NPAP1, NSMCE3, OCA2, OR4M2, OR4N4, P2RX2, PGAM5, POLE, POTEB, PXMP2, SNRPN, SNURF, TJP1, TUBGCP5, UBE3A, ZNF10, ZNF140, ZNF26, ZNF268, ZNF605, ZNF84

Column: NIHMS263168-supplement-3.pdf-311-CHRFAM7A
Caption: genes in WM262 cells, whereas there is minimal binding in WM451Lu cells (Fig. 3c, **Supplementary Tables 1**)
Genes (44): ACTC1, AQR, ARHGAP11A, ARHGAP11B, AVEN, BMF, BUB1B, CDIN1, CHRFAM7A, CHRM5, CHRNA7, DPH6, EIF2AK4, EMC4, EMC7, FAN1, FMN1, FSIP1, GJD2, GOLGA8A, GOLGA8B, GPR176, GREM1, KATNBL1, KLF13, LPCAT4, MEIS2, MTMR10, NOP10, NUTM1, OTUD7A, PAK6, PGBD4, RASGRP1, RYR3, SCG5, SLC12A6, SPRED1, SRP14, THBS1, TMCO5A, TRPM1, TSLIG3B, ZNF770

Column: NIHMS263168-supplement-3.pdf-312-PLCB2
Caption: genes in WM262 cells, whereas there is minimal binding in WM451Lu cells (Fig. 3c, **Supplementary Tables 1**)
Genes (44): BAHD1, CAPN3, CCDC32, CCDC9B, CHAC1, CHST14, DISP2, DLL4, DNAJC17, EHD4, EXD1, GANC, GCHFR, INO80, ITPKA, IVD, KNL1, KNSTRN, LTK, MAPKBP1, MGA, NDUFAF1, NUSAP1, OIP5, PLA2G4B, PLA2G4D, PLA2G4E, PLA2G4F, PPP1R14D, RAD51, RHOV, RMDN3, RPAP1, RPUSD2, RTF1, SNAP23, SPINT1, SPTBN5, TMEM87A, TYRO3, VPS18, VPS39, ZFYVE19, ZNF106

Column: NIHMS263168-supplement-3.pdf-313-SNAP23
Caption: genes in WM262 cells, whereas there is minimal binding in WM451Lu cells (Fig. 3c, **Supplementary Tables 1**)
Genes (50): AFG2B, B2M, BLOC1S6, CATSPER2, CCNDBP1, CDAN1, CKMT1A, CKMT1B, COXFA4L3, CTDSPL2, DUOX1, DUOX2, DUOXA1, DUOXA2, EIF3J, ELL3, EPB42, FRMD5, GATM, GOLM2, HAUS2, HYPK, LCMT2, LRRC57, MAP1A, MAPDA, MFAP1, PDIA3, PPIP5K1, SEMA6D, SERF2, SERINC4, SHF, SLC28A2, SLC30A4, SORD, SPG11, SQOR, STRC, TERB2, TGM5, TGM7, TMEM62, TP53BP1, TRIM69, TTBK2, TUBGCP4, UBR1, WDR76, ZSCAN29

Column: NIHMS263168-supplement-3.pdf-314-SEMA6D
Caption: genes in WM262 cells, whereas there is minimal binding in WM451Lu cells (Fig. 3c, **Supplementary Tables 1**)
Genes (48): AP4E1, ARPP19, ATOSA, ATP8B4, BCL2L10, CCPG1, CEP152, COPS2, CYP19A1, DMXL2, DNAAF4, DTWD1, DUT, EID1, FAM227B, FBN1, FGF7, GABPB2, GALK2, GLDN, GNB5, HDC, LEO1, LYSMD2, MAPK6, MYEF2, MYO5A, MYO5C, ONECUT1, PIGB, PRTG, PYGO1, RAB27A, RSL24D1, SCG3, SHC4, SLC12A1, SLC24A5, SLC27A2, SPPL2A, TIPE3, TMOD2, TMOD3, TRPM7, UNC13C, USP50, USP8, WDR72

Column: NIHMS263168-supplement-3.pdf-315-NEDD4
Caption: genes in WM262 cells, whereas there is minimal binding in WM451Lu cells (Fig. 3c, **Supplementary Tables 1**)
Genes (31): ADAM10, ALDH1A2, ANXA2, AQP9, BNIP2, C2CD4A, C2CD4B, CCNB2, CGNL1, FAM81A, FOXB1, GCNT3, GTF2A2, ICE2, LACTB, LDHAL6B, LIPC, MINDY2, MNS1, MYO1E, NEDD4, RFX7, RNF111, RORA, SLTM, TCF12, TEX9, TLN2, TPM1, VPS13C, ZNF280D

Column: NIHMS263168-supplement-3.pdf-316-RPS27L
Caption: genes in WM262 cells, whereas there is minimal binding in WM451Lu cells (Fig. 3c, **Supplementary Tables 1**)
Genes (50): ANKDD1A, APH1B, CA12, CALML4, CIAO2A, CILP, CLPX, CSNK1G1, DAPK2, DENND4A, DIS3L, DPP8, FBXL22, HACD3, HERC1, IGDCC3, IGDCC4, INTS14, IQCH, LCTL, MAP2K1, MAP2K5, MEGF11, MTFMT, OAZ2, PARP16, PCLAF, PDCD7, PIAS1, PIF1, PLEKHO2, PPIB, RAB11A, RAB8B, RASL12, RBPMS2, RPL4, SKOR1, SLC24A1, SMAD3, SMAD6, SNAPC5, SNX1, SNX22, SPG21, TIPIN, TRIP4, USP3, ZNF609, ZWILCH

Column: NIHMS263168-supplement-3.pdf-317-CLN6
Caption: genes in WM262 cells, whereas there is minimal binding in WM451Lu cells (Fig. 3c, **Supplementary Tables 1**)
Genes (40): ADPGK, ANP32A, ARIH1, BBS4, CD276, CELF6, CORO2B, FEM1B, GLCE, GOLGA6A, GOLGA6B, GRAMD2A, HCN4, HEXA, ISLR, ISLR2, ITGA11, KIF23, LARP6, LOXL1, LRRC49, MYO9A, NEO1, NOX5, NPTN, NR2E3, PAQR5, PARP6, PKM, PML, RPLP1, SENP8, SPESP1, STOML1, TBC1D21, THAP10, THSD4, TLE3, TMEM202, UACA

Column: NIHMS263168-supplement-3.pdf-318-ISLR
Caption: genes in WM262 cells, whereas there is minimal binding in WM451Lu cells (Fig. 3c, **Supplementary Tables 1**)
Genes (53): ACSBG1, ARID3B, CCDC33, CIB2, CIMAP1C, CLK3, COMMD4, COX5A, CPLX3, CRABP1, CSK, CSPG4, CYP11A1, CYP1A1, CYP1A2, DNAJA4, EDC3, ETFA, FAM219B, FBXO22, HMG20A, IDH3A, IMP3, IREB2, ISL2, LINGO1, LMAN1L, MAN2C1, MPI, NEIL1, NRG4, PEAK1, PPCDC, PRMT2IP, PSTPIP1, PTPN9, RCN2, RPP25, SCAMP2, SCAMP5, SCAPER, SEMA7A, SIN3A, SKIC8, SNUPN, SNX33, STRA6, TBC1D2B, TMEM266, TSPAN3, UBE2Q2, UBL7, ULK3

Column: NIHMS263168-supplement-3.pdf-319-PSMA4
Caption: genes in WM262 cells, whereas there is minimal binding in WM451Lu cells (Fig. 3c, **Supplementary Tables 1**)
Genes (41): ABHD17C, ADAMTS7, ADAMTSL3, AP3B2, ARNT2, BCL2A1, BNC1, BTBD1, C15orf40, CEMIP, CFAP161, CHRNA3, CHRNA5, CHRNB4, CPEB1, CTSH, FAH, FSD2, HDGFL3, HOMER2, IL16, MESD, MEX3B, MINAR1, MORF4L1, MTHFS, PSMA4, RAMAC, RASGRF1, RPS17, SAXO2, SH3GL3, STARD5, TLNRD1, TM6SF1, TMC3, TMED3, WDR73, WHAMM, ZFAND6, ZSCAN2

Column: NIHMS263168-supplement-3.pdf-320-NMB
Caption: genes in WM262 cells, whereas there is minimal binding in WM451Lu cells (Fig. 3c, **Supplementary Tables 1**)
Genes (47): ABHD2, ACAN, AEN, AGBL1, AKAP13, ALPK3, ANPEP, AP3S2, BLM, CIB1, CRTC3, DET1, FANCI, FES, FURIN, HAPLN3, HDDC3, IDH2, IQGAP1, ISG20, KIF7, KLHL25, MAN2A2, MESP1, MESP2, MFGE8, MRPL46, MRPS11, NGRN, NMB, NTRK3, PDE8A, PEX11A, PLIN1, POLG, RHCG, RLBP1, SEC11A, SEMA4B, SLC28A1, TICRR, TTLL13, UNC45A, WDR93, ZNF592, ZNF710, ZNF774

Column: NIHMS263168-supplement-3.pdf-321-UNC45A
Caption: genes in WM262 cells, whereas there is minimal binding in WM451Lu cells (Fig. 3c, **Supplementary Tables 1**)
Genes (35): ADAMTS17, ALDH1A3, ARRDC4, ASB7, CERS3, CHD2, CHSY1, IGF1R, LINS1, LRRC28, LRRK1, LYSMD4, MCTP2, MEF2A, NR2F2, OR11H12, OR4F15, OR4F6, OR4Q3, PCSK6, POTEG, PRC1, RCCD1, RGMA, SELENOS, SLCO3A1, SNRPA1, SPATS1, ST8SIA2, SV2B, SYNM, TARS3, TM2D3, TTC23, VPS33B

Column: NIHMS263168-supplement-3.pdf-322-OR4M1
Caption: genes in WM262 cells, whereas there is minimal binding in WM451Lu cells (Fig. 3c, **Supplementary Tables 1**)
Genes (37): ANG, APEX1, CCNB1IP1, EDDM3A, EDDM3B, KLHL33, METTL17, NDRG2, OR11G2, OR11H4, OR11H6, OR4K1, OR4K13, OR4K14, OR4K15, OR4K17, OR4K2, OR4K5, OR4L1, OR4N2, OR4N5, OR6S1, OSGEP, PARP2, PIP4P1, RNASE1, RNASE10, RNASE11, RNASE12, RNASE2, RNASE3, RNASE4, RNASE6, RNASE9, SLC39A2, TEP1, TTC5

Column: NIHMS263168-supplement-3.pdf-323-TPPP2
Caption: genes in WM262 cells, whereas there is minimal binding in WM451Lu cells (Fig. 3c, **Supplementary Tables 1**)
Genes (42): ABHD4, ACIN1, AJUBA, BCL2L2, C14orf119, C14orf93, CDH24, CEBPE, CHD8, DAD1, EFS, HAUS4, HNRNPC, HOMEZ, IL25, LRP10, METTL3, MMP14, MRPL52, OR10G2, OR10G3, OR4E2, OR5AU1, OXA1L, PABPN1, PRMT5, PSMB11, PSMB5, RAB2B, RBM23, REM2, RNASE13, RNASE7, RNASE8, RPGRIP1, SALL2, SLC22A17, SLC7A7, SLC7A8, SUPT16H, TOX4, ZNF219

Column: NIHMS263168-supplement-3.pdf-324-CMTM5
Caption: genes in WM262 cells, whereas there is minimal binding in WM451Lu cells (Fig. 3c, **Supplementary Tables 1**)
Genes (49): ADCY4, AP1G2, CARMIL3, CBLN3, CHMP4A, CIDEB, CMA1, CMTM5, CPNE6, CTSG, DCAF11, DHRS1, DHRS2, DHRS4, DHRS4L2, EMC9, FITM1, GMPR2, GZMB, GZMH, IPO4, IRF9, JPH4, KHNYN, LTB4R, LTB4R2, MDP1, MYH6, MYH7, NEDD8, NFATC4, NGDN, NOP9, NRL, NYNRIN, PCK2, PSME1, PSME2, RABGGTA, REC8, RIPK3, RNF31, SDR39U1, STXBP6, TGM1, THTPA, TINF2, TM9SF1, TSSK4

Column: NIHMS263168-supplement-3.pdf-325-NOVA1
Caption: genes in WM262 cells, whereas there is minimal binding in WM451Lu cells (Fig. 3c, **Supplementary Tables 1**)
Genes (44): AKAP6, AP4S1, ARHGAP5, BAZ1A, BRMS1L, CFL2, CLEC14A, COCH, DTD2, EAPP, EGLN3, FAM177A1, FOXA1, FOXG1, G2E3, HEATR5A, HECTD1, INSM2, MBIP, MIA2, MIPOL1, NFKBIA, NKX2-1, NKX2-8, NOVA1, NPAS3, NUBPL, PAX9, PNN, PPP2R3C, PRKD1, PRORP, PSMA6, RALGAPA1, SCFD1, SEC23A, SLC25A21, SNX6, SPTSSA, SRP54, SSTR1, STRN3, TRAPPC6B, TTC6

Column: NIHMS263168-supplement-3.pdf-326-FBXO33
Caption: genes in WM262 cells, whereas there is minimal binding in WM451Lu cells (Fig. 3c, **Supplementary Tables 1**)
Genes (47): ABHD12B, ARF6, ATL1, CDKL1, DMAC2L, DNAAF2, DORIP1, ERO1A, FANCM, FERMT2, FKBP3, FRMD6, FSCB, GNG2, GNPNAT1, GPR137C, KLHDC1, KLHDC2, KLHL28, L2HGDH, LRFN5, LRR1, MAP4K5, MDGA2, MGAT2, MIS18BP1, NEMF, NID2, NIN, POLE2, PRPF39, PSMC6, PTGDR, PTGER2, PYGL, RPL10L, RPL36AL, RPS29, RTRAF, SAV1, SOS2, STYX, TMX1, TOGARAM1, TRIM9, TXNDC16, VCPKMT

Column: NIHMS263168-supplement-3.pdf-327-DDHD1
Caption: genes in WM262 cells, whereas there is minimal binding in WM451Lu cells (Fig. 3c, **Supplementary Tables 1**)
Genes (44): ACTR10, AP5M1, ARID4A, ARMH4, ATG14, BMP4, C14orf39, CCDC198, CDKN3, CGRRF1, CNIH1, DAAM1, DACT1, DHRS7, DLGAP5, EXOC5, FBXO34, GCH1, GMFB, GPR135, JKAMP, KIAA0586, KTN1, L3HYPDH, LGALS3, MAPK1IP1L, NAA30, OTX2, PCNX4, PELI2, PPM1A, PSMA3, RTN1, SAMD4A, SIX1, SIX4, SIX6, SLC35F4, SOCS4, TBPL2, TIMM9, TMEM260, TOMM20L, WDHD1

Column: NIHMS263168-supplement-3.pdf-328-MNAT1
Caption: genes in WM262 cells, whereas there is minimal binding in WM451Lu cells (Fig. 3c, **Supplementary Tables 1**)
Genes (43): AKAP5, ARG2, ATP6V1D, CDC50B, CHURC1, EIF2S1, ESR2, FNTB, FUT8, GARIN2, GPHB5, GPHN, GPX2, HIF1A, HSPA2, KCNH5, MAX, MTHFD1, PALS1, PIGH, PLEK2, PLEKHG3, PLEKHH1, PPP1R36, PPP2R5E, PRKCH, RAB15, RDH11, RDH12, RHOJ, SGPP1, SLC38A6, SNAPC1, SPTB, SYNE2, SYT16, TMEM229B, TRMT5, VTI1B, WDR89, ZBTB1, ZBTB25, ZFYVE26

Column: NIHMS263168-supplement-3.pdf-329-RAD51L1
Caption: genes in WM262 cells, whereas there is minimal binding in WM451Lu cells (Fig. 3c, **Supplementary Tables 1**)
Genes (48): ACOT1, ACOT2, ACOT4, ACOT6, ACTN1, ADAM20, ADAM21, ALDH6A1, BBOF1, COQ6, COX16, DCAF4, DCAF5, DNAL1, DPF3, ENTPD5, ERH, EXD2, FAM161B, GALNT16, HEATR4, LIN52, MAP3K9, MED6, MIDEAS, NUMB, PAPLN, PCNX1, PNMA1, PSEN1, PTGR2, RAD51B, RBM25, RGS6, RIOX1, SIPA1L1, SLC10A1, SLC39A9, SLC8A3, SMOC1, SRSF5, SUSD6, SYNJ2BP, TTC9, VSX2, ZFP36L1, ZFYVE1, ZNF410

Column: NIHMS263168-supplement-3.pdf-330-ABCD4
Caption: genes in WM262 cells, whereas there is minimal binding in WM451Lu cells (Fig. 3c, **Supplementary Tables 1**)
Genes (51): ACYP1, ADCK1, AHSA1, ALKBH1, ANGEL1, AREL1, BATF, CIPC, DIO2, DLST, EIF2B2, ERG28, ESRRB, FCF1, FLVCR2, FOS, GPATCH2L, GSTZ1, IFT43, IRF2BPL, ISCA2, ISM2, JDP2, LRRC74A, LTBP2, MLH3, NEK9, NGB, NOXRED1, NPC2, NRXN3, PGF, POMT2, PROX2, RPS6KL1, SAMD15, SLIRP, SNW1, SPTLC2, SYNDIG1L, TGFB3, TMED10, TMED8, TMEM63C, TTLL5, VASH1, VIPAS39, VRTN, YLPM1, ZC2HC1C, ZDHHC22

Column: NIHMS263168-supplement-3.pdf-331-DIO2
Caption: genes in WM262 cells, whereas there is minimal binding in WM451Lu cells (Fig. 3c, **Supplementary Tables 1**)
Genes (40): ATXN3, CALM1, CATSPERB, CCDC88C, CEP128, CHGA, CPSF2, DGLUCY, DIO2, EFCAB11, EML5, FBLN5, FLRT2, FOXN3, GALC, GOLGA5, GPR65, GPR68, GTF2A1, KCNK10, KCNK13, LGMN, NDUFB1, NRDE2, PPP4R3A, PSMC1, PTPN21, RIN3, RPS6KA5, SEL1L, SLC24A4, SPATA7, STON2, TC2N, TDP1, TRIP11, TSHR, TTC7B, TTC8, ZC3H14

Column: NIHMS263168-supplement-3.pdf-332-ITPK1
Caption: genes in WM262 cells, whereas there is minimal binding in WM451Lu cells (Fig. 3c, **Supplementary Tables 1**)
Genes (43): AK7, ASB2, ATG2B, BCL11B, BDKRB1, BDKRB2, BTBD7, CCDC197, CCNK, CLMN, COX8C, DDX24, DICER1, FAM181A, GLRX5, GON7, GSC, GSKIP, IFI27, IFI27L1, IFI27L2, LYSET, MOAP1, OTUB2, PAPOLA, PPP4R4, PRIMA1, SERPINA1, SERPINA10, SERPINA11, SERPINA12, SERPINA3, SERPINA4, SERPINA5, SERPINA6, SERPINA9, SETD3, SYNE3, TCL1A, TCL1B, UBR7, UNC79, VRK1

Column: NIHMS263168-supplement-3.pdf-333-CCNK
Caption: genes in WM262 cells, whereas there is minimal binding in WM451Lu cells (Fig. 3c, **Supplementary Tables 1**)
Genes (42): AMN, ANKRD9, ATP5MJ, BAG5, BEGAIN, C14orf180, CDC42BPB, CINP, CKB, COA8, CYP46A1, DEGS2, DIO3, DLK1, DYNC1H1, EIF5, EML1, EVL, EXOC3L4, HHIPL1, HSP90AA1, KIF26A, KLC1, MARK3, PPP1R13B, PPP2R5C, RCOR1, SLC25A29, SLC25A47, TDRD9, TECPR2, TMEM179, TNFAIP2, TRAF3, TRMT61A, WARS1, WDR20, WDR25, XRCC3, YY1, ZFYVE21, ZNF839

Column: NIHMS263168-supplement-3.pdf-334-INF2
Caption: genes in WM262 cells, whereas there is minimal binding in WM451Lu cells (Fig. 3c, **Supplementary Tables 1**)
Genes (41): ABR, ADSS1, AHNAK2, AKT1, BRF1, BTBD6, CDCA4, CEP170B, CLBA1, CRIP1, CRIP2, CRK, GEMIN4, GLOD4, GPR132, INF2, JAG2, MRM3, MTA1, MYO1C, NUDT14, NXN, PACS2, PITPNA, PLD4, PRPF8, RFLNB, RILP, RPH3AL, SCARF1, SERPINF2, SIVA1, SLC43A2, TEDC1, TIMM22, TLCD3A, TMEM121, TRARG1, VPS53, WDR81, YWHAE

Column: NIHMS263168-supplement-3.pdf-335-SERPINF1
Caption: genes in WM262 cells, whereas there is minimal binding in WM451Lu cells (Fig. 3c, **Supplementary Tables 1**)
Genes (42): ASPA, ATP2A3, CAMKK1, CTNS, CYB5D2, DPH1, EMC6, HASPIN, HIC1, ITGAE, METTL16, MNT, NCBP3, OR1A1, OR1A2, OR1D2, OR1D4, OR1D5, OR1E1, OR1E2, OR1G1, OR3A1, OR3A2, OR3A3, OVCA2, P2RX1, P2RX5, PAFAH1B1, RAP1GAP2, RPA1, RTN4RL1, SGSM2, SHPK, SMG6, SMYD4, SPATA22, SRR, TAX1BP3, TRPV1, TRPV3, TSR1, ZZEF1

Column: NIHMS263168-supplement-3.pdf-336-ANKFY1
Caption: genes in WM262 cells, whereas there is minimal binding in WM451Lu cells (Fig. 3c, **Supplementary Tables 1**)
Genes (47): AIPL1, ALOX15, ANKFY1, ARRB2, C1QBP, CAMTA2, CHRNE, CXCL16, DERL2, DHX33, ENO3, GGT6, GLTPD2, GP1BA, INCA1, KIF1C, MED11, MINK1, MIS12, MYBBP1A, NLRP1, NUP88, PELP1, PFN1, PIMREG, PITPNM3, PLD2, PSMB6, RABEP1, RNF167, RPAIN, SCIMP, SLC25A11, SLC52A1, SMTNL2, SPAG7, SPNS2, SPNS3, TM4SF5, UBE2G1, USP6, VMO1, WSCD1, ZFP3, ZMYND15, ZNF232, ZNF594

Column: NIHMS263168-supplement-3.pdf-337-TXNDC17
Caption: genes in WM262 cells, whereas there is minimal binding in WM451Lu cells (Fig. 3c, **Supplementary Tables 1**)
Genes (49): ACADVL, ACAP1, ALOX12, ASGR1, ASGR2, BACC1, BCL6B, CD68, CHRNB1, CLDN7, CLEC10A, CTDNEP1, DLG4, DVL2, EIF4A1, EIF5A, ELP5, FBXO39, FGF11, GABARAP, GPS2, KCTD11, KIAA0753, MED31, MPDU1, NLGN2, PHF23, PLSCR3, POLR2A, RNASEK, SENP3, SLC13A5, SLC16A11, SLC16A13, SLC2A4, SLC35G6, SPEM1, SPEM2, TEKT1, TMEM102, TMEM256, TMEM95, TNFSF12, TNFSF12-TNFSF13, TNFSF13, TNK1, XAF1, YBX2, ZBTB4

Column: NIHMS263168-supplement-3.pdf-338-SOX15
Caption: genes in WM262 cells, whereas there is minimal binding in WM451Lu cells (Fig. 3c, **Supplementary Tables 1**)
Genes (47): ALOX12B, ALOX15B, ALOXE3, ARHGEF15, ATP1B2, AURKB, BORCS6, CCDC42, CFAP52, CHD3, CNTROB, CTC1, CYB5D1, DHRS7C, DNAH2, EFNB3, FXR2, GAS7, GLP2R, GUCY2D, HES7, KCNAB3, KDM6B, KRABD2, MYH10, NAA38, NDEL1, NTN1, ODF4, PER1, PFAS, PIK3R5, PIK3R6, RANGRF, RCVRN, RPL26, SAT2, SHBG, SLC25A35, STX8, TMEM107, TMEM88, TP53, TRAPPC1, USP43, VAMP2, WRAP53

Column: NIHMS263168-supplement-3.pdf-339-MYH13
Caption: genes in WM262 cells, whereas there is minimal binding in WM451Lu cells (Fig. 3c, **Supplementary Tables 1**)
Genes (47): ADORA2B, ADPRM, ARHGAP44, CCDC144A, CDRT15, CDRT4, CENPV, COPS3, COX10, DNAH9, ELAC2, FBXW10B, FLCN, HS3ST3A1, HS3ST3B1, LRRC75A, MAP2K4, MED9, MPRIP, MYH1, MYH2, MYH3, MYH4, MYH8, MYOCD, NCOR1, NT5M, PEMT, PIGL, PMP22, RAI1, RASD1, SCO1, SREBF1, TBC1D26, TEKT3, TNFRSF13B, TOM1L2, TRIM16, TRPV2, TTC19, UBB, ZNF18, ZNF286A, ZNF287, ZNF624, ZSWIM7

Column: NIHMS263168-supplement-3.pdf-340-TOM1L2
Caption: genes in WM262 cells, whereas there is minimal binding in WM451Lu cells (Fig. 3c, **Supplementary Tables 1**)
Genes (40): AKAP10, ALDH3A1, ALDH3A2, ALKBH5, ATPAF2, B9D1, DHRS7B, DRC3, DRG2, EPN2, FBXW10, FLII, GID4, GRAP, KCNJ12, KSR1, LGALS9, LLGL1, MAP2K3, MAPK7, MFAP4, MIEF2, MYO15A, NOS2, PRPSAP2, RNF112, SACK1G, SHMT1, SLC47A1, SLC47A2, SLC5A10, SMCR8, SPECC1, TBC1D28, TMEM11, TOP3A, TVP23B, ULK2, USP22, WSB1

Column: NIHMS263168-supplement-3.pdf-341-LOC201229
Caption: genes in WM262 cells, whereas there is minimal binding in WM451Lu cells (Fig. 3c, **Supplementary Tables 1**)
Genes (49): ALDOC, ANKRD13B, BLMH, BLTP2, CORO6, CPD, CRLF3, CRYBA1, DHRS13, EFCAB5, ERAL1, FAM222B, FLOT2, FOXN1, GIT1, GOSR1, IFT20, MYO18A, NEK8, NLK, NSRP1, NUFIP2, PHF12, PIGS, PIPOX, POLDIP2, PROCA1, RAB34, RPL23A, SARM1, SDF2, SEBOX, SEZ6, SLC13A2, SLC46A1, SLC6A4, SPAG5, SSH2, SUPT6H, TAOK1, TLCD1, TMEM97, TMIGD1, TNFAIP1, TP53I13, TRAF4, UNC119, VMA12, VTN

Column: NIHMS263168-supplement-3.pdf-342-ATAD5
Caption: genes in WM262 cells, whereas there is minimal binding in WM451Lu cells (Fig. 3c, **Supplementary Tables 1**)
Genes (43): ADAP2, AP2B1, ASIC2, C17orf75, CCL1, CCL11, CCL13, CCL2, CCL7, CCL8, CCT6B, CDK5R1, COPRS, EVI2A, EVI2B, FNDC8, LIG3, LRRC37B, MYO1D, NF1, NLE1, OMG, PEX12, PSMD11, RAB11FIP4, RAD51D, RFFL, RHBDL3, RHOT1, RNF135, SLFN11, SLFN12, SLFN13, SLFN5, SPACA3, SUZ12, TEFM, TMEM132E, TMEM98, UNC45B, UTP6, ZNF207, ZNF830

Column: NIHMS263168-supplement-3.pdf-343-RASL10B
Caption: genes in WM262 cells, whereas there is minimal binding in WM451Lu cells (Fig. 3c, **Supplementary Tables 1**)
Genes (39): AATF, ACACA, C17orf78, CCL14, CCL15, CCL16, CCL18, CCL23, CCL3, CCL3L1, CCL3L3, CCL4, CCL4L1, CCL4L2, CCL5, DDX52, DUSP14, GAS2L2, GGNBP2, HEATR9, HNF1B, LHX1, LYZL6, MMP28, MRM1, MYO19, PGBDF, PIGW, RDM1, SYNRG, TADA2A, TAF15, TBC1D3, TBC1D3B, TBC1D3C, TBC1D3E, TBC1D3F, TBC1D3G, ZNHIT3
